Source: Rummagene, which extracts columns of genes from supplementary tables. Genes are given as human symbols even where the study used another organism, and not in the table's order.

Genes (10): ATP5PF, F10, F11, F12, F2, F3, F5, F7, F8, F9
Column: biom-1-182.nxml--Formulation_Code; biom-1-182.nxml--Formulation_code
Caption: Production yield, entrapment efficiency and mean particle size of formulations F1–F16 are given in **Table 3**  Characterization of MicrospheresF1F2F3F4F5F6F7F8F9F10F11F12F13F14F15F16

Paper: PMC3549889
